Paper: PMC8339584
Source: Rummagene, which extracts columns of genes from supplementary tables. Genes are given as human symbols even where the study used another organism, and not in the table's order.

Column: fimmu-12-714943.nxml--Genes
Caption: protocol. The primers (Beijing Genomics Institute) used to amplify the cDNA are listed in **Table 1**  Primers for RT-PCRINF-γIL-1βTNF-αIL-10IL-6IL-4IL-2HMGB1GAPDH
Genes (6): GAPDH, IL10, IL4, HMGB1, IL2, IL6
